Paper: PMC5161529
Source: Rummagene, which extracts columns of genes from supplementary tables. Genes are given as human symbols even where the study used another organism, and not in the table's order.

Column: mmc2.xlsx-Forward_primers-list_of_forward_primers; mmc3.xlsx-Reverse_primers-list_of_reverse_primers
Caption: in the GPCR screen are listed in the supplemental Excel files (forward primers in **Table S1**)  Table S1. Mouse GPCRs Forward Primers Inventory
Genes (322): GPR119 OPRM1 CALCR ADRA1D F2RL1 ADRA1A P2RY2 ADGRE1 TAAR5 HTR4 CELSR1 PTGER1 LPAR5 CCR9 CXCR3 EDNRA CCKBR SSTR2 GPR179 PTGDR2 MCHR1 GPR34 GPR157 GPR20 LPAR1 S1PR5 NTSR2 PTGER2 FZD8 PTH1R ADGRB2 CCR6 RGS19 GPRC5D P2RY13 GPR12 HTR1F EDNRB GPR132 SLC52A1 P2RY12 OPN5 GPR75 GLP2R ADGRA2 PTH2R HCRTR1 GALR1 GPR174 NMUR2 HTR7 CHRM2 GAPDH RGS17 GPR137B CRHR2 FZD10 RXFP1 MC5R ACKR3 OPN4 FZD2 NMBR GRM5 BRS3 FPR1 C3AR1 GRM4 OXTR ADGRL3 RHOD GPR137 GPR6 LGR5 TAAR2 GHRHR DRD2 CXCR5 AVPR1A ADORA2B ADRA2B NPY5R GPR65 GPR161 FZD7 GPR55 LTB4R2 ADGRA1 TAS1R2 CXCR4 P2RY14 ADRB1 PTGDR CCKAR ADGRD1 CMKLR2 LTB4R GABBR2 F2RL2 NPY2R GHSR MC2R TACR2 GPR27 OPRL1 F2R GPR146 CCR10 ADRA1B GPR137C CCR7 GPBAR1 HTR2A NPY1R HTR6 RGR CASR MC4R HRH2 VIPR1 ADRB3 GRPR CCR8 GRM2 TACR3 S1PR2 GPR135 ADGRL4 SSTR4 GPR18 GPR153 GRM8 GRM7 TSHR PTGFR BDKRB2 VIPR2 S1PR4 HTR1D GRM3 P2RY1 OXGR1 CHRM3 ADGRG7 CHRM4 CNR2 ADORA2A RXFP3 LPAR6 LPAR2 GRM6 ADGRG3 OPRD1 LPAR4 CX3CR1 OPN1SW FZD4 GPR35 CHRM1 MC1R P2RY10 ADGRA3 SCTR CCRL2 GPR26 CRHR1 ADGRG2 TAS1R3 TACR1 GPR62 TAAR9 GPR87 GPRC5A LGR4 FZD1 RXFP2 PTAFR ADGRF3 GCGR BDKRB1 GPR39 GPR22 CNR1 DRD3 ADGRF1 CMKLR1 OPN1MW GPR173 GPR63 GPR17 FZD9 APLNR FZD5 TAS1R1 GPR171 NTSR1 SSTR1 FZD3 GPR152 GNRHR GPR50 FPR3 ADGRB1 GPR3 CXCR1 GPR150 GPR151 GLP1R CXCR2 GPR143 ADGRG6 GPR149 HRH4 CCR2 GPR15 GABBR1 S1PR3 GPRC6A C5AR2 HRH3 ADGRL2 CELSR3 GPR19 TBXA2R ADGRB3 ADGRG5 ACKR5 SUCNR1 RRH CALCRL ADRB2 TM7SF3 SSTR3 GIPR FFAR4 DRD5 ADRA2C AVPR1B HCAR1 XCR1 CXCR6 S1PR1 NPFFR1 CCR4 GPR45 HRH1 MTNR1A GPR139 ADGRF5 QRFPR GPR4 MC3R GPR88 AGTR2 LPAR3 FZD6 GPR83 HTR2B PTGER4 GPR156 GPR33 GPRC5C C5AR1 TRHR GPR82 ADGRV1 CCR5 AVPR2 GPR162 F2RL3 GRM1 CCR3 OPN3 OPRK1 GALR2 PTGER3 GPR37L1 GPR158 PTGIR DRD1 FFAR1 ADGRL1 ADGRG1 GPR142 NMUR1 HTR1A FPR2 HTR1B MAS1 CCR1 FSHR KISS1R HTR5A GPR61 GPR68 GPR141 TAAR6 GPR37 GPRC5B ADGRF4 CHRM5 P2RY4 ACKR1 GPR21 TAAR1 HTR2C CELSR2 ADRA2A MTNR1B GPR101 GPR160 ADORA1 GPR25 P2RY6 LGR6 GPR85 GPR84 SSTR5 DRD4 HCRTR2 SMO ADGRG4
